Paper: PMC3608181
Source: Rummagene, which extracts columns of genes from supplementary tables. Genes are given as human symbols even where the study used another organism, and not in the table's order.

Column: TSWJ2013-685917.nxml--Gene_symbol
Caption: or SZ-related studies were prioritized by BioGraph algorithm as shown in Tables 11 and **12**  Prioritization of the genes presented in table 12, by BioGraph exploiting unsupervised methodologies for the identification of causative BD-associated genes. Genes with the higher nineteen scores are shownPVALBNTRK2MAPTRELACRKNPYAPOESYN2NR4A2TRPC1SDC4HSD11B1TRIP13SLC12A5LGALS3MT1XSSTDUSP6AQP4
Genes (19): APOE AQP4 CRK DUSP6 HSD11B1 LGALS3 MAPT MT1X NPY NR4A2 NTRK2 PVALB RELA SDC4 SLC12A5 SST SYN2 TRIP13 TRPC1
